Paper: PMC6887592
Source: Rummagene, which extracts columns of genes from supplementary tables. Genes are given as human symbols even where the study used another organism, and not in the table's order.

Column: MOL2-13-2646.nxml--Gene
Caption: G13D cells were cultured in the presence, or absence, of TIMP‐1 (5 µg·mL−1) for **4**  Selected hits from the Ras‐Raf‐MEK‐Erk/JNK signaling axis significantly up‐regulated upon TIMP‐1 stimulation in DLD‐1 G13D cellsGeneRAF1MAP3K1MAP3K3MAP3K6MAP4K2
Genes (25): B3GNT9, CRACDL, CYB5A, DENND2D, FOXB1, GFRA4, HAGH, ICAM2, KBTBD11, KIT, KLK7, KRT20, LAGE3, LKAAEAR1, LOXL1, NMB, NPPB, PDE4D, PDZK1IP1, PPT2, S100P, SEZ6L2, SH3BGRL, TNNT1, TRIM59

Column: MOL2-13-2646.nxml--Symbol
Genes (24): ANTKMT, ASIC1, CD151, CKS2, CRYBA2, EDF1, EREG, EVX1, GGA1, HMG20B, LARGE2, LZTS2, MC1R, PPIE, RASL10A, RECQL4, SQLE, STX10, TCIRG1, TEDC1, TELO2, USP20, WDR6, ZNF692

Column: MOL2-13-2646.nxml--Unnamed_0
Genes (5): MAP3K1, MAP3K3, MAP3K6, MAP4K2, RAF1
